Paper: PMC4539082
Gene lists read by software from the paper's tables and supplementary files (Rummagene). Names were converted to human gene symbols, whatever the organism studied; row order is not kept.

Column: dddt-9-4479.nxml--Canonical_intracellular_signaling_activated_by_TGF-β_receptor
Caption: of the ALK5.52–54 Overall, the kinase selectivity profile of galunisertib met the desired characteristics (**Table 4**)  Kinase selectivity profile of galunisertib (LY2157299) (data on file, Eli Lilly and Company)TGF-βRITGF-βRIIALK4MINKRIPK2CSNK1A1MAP4K4GAKCSNK1E1BMPR1BBRAFTNIKRSK4Abl1ZAKNLK
Genes (5): SMAD1, SMAD2, SMAD3, SMAD5, SMAD9

Column: dddt-9-4479.nxml--Kinase
Genes (12): ACVR1B, BMPR1B, BRAF, CSNK1A1, GAK, MAP3K20, MAP4K4, MINK1, NLK, RIPK2, RPS6KA6, TNIK
